Gene lists read by software from the paper's tables and supplementary files (Rummagene). Names were converted to human gene symbols, whatever the organism studied; row order is not kept.

Genes (19): B3GAT1, CCR5, CCR6, CCR7, CD14, CD24, CD27, CD38, CD4, CD8A, CXCR3, CXCR5, FAS, FCGR3B, IL3RA, IL7R, NCAM1, SELL, THBD
Column: 12979_2026_593_MOESM2_ESM.xlsx-markers_NKs_CD8_CD4-feature; 12979_2026_593_MOESM5_ESM.xlsx-Markers_NK_CD8_CD4-feature

Genes (11): B3GAT1, CCR7, CD24, CD38, CXCR3, CXCR5, FAS, FCGR3B, NCAM1, SELL, THBD
Column: 12979_2026_593_MOESM5_ESM.xlsx-NK_Heatmap_zscore_matrix-feature_raw

Genes (6): CCL23, CCL24, CCL3, IL6, TNF, TNFSF12
Column: 12979_2026_593_MOESM6_ESM.xlsx-all_36_correlations-protein_assay; 12979_2026_593_MOESM6_ESM.xlsx-subject_level_deltas-protein_assay

Paper: PMC13794392
